Paper: PMC9046124
Source: Rummagene, which extracts columns of genes from supplementary tables. Genes are given as human symbols even where the study used another organism, and not in the table's order.

Column: main.nxml--Abbr
Caption: and 14 dpi was analyzed for levels of inflammatory factors found in the plasma (**Table 1**)  Values of analytes detected by Human v2.0 Multianalyte profile immunoassay in SIV-infected saline versus deprenyl-treated macaquesAATA2MacroAFPLp(a)Apo A-IApo A-IIApo C-IApo C-IIIBDNFCRPC3FRTNGHIL-1raIL-6CXCL8, IL-8IL-12p40IL-16IL-18MDCMIP-1β, CCL4MMP-2MMP-3MMP-9MCP-1, CCL2MPONSEPAI-1TransferrinSAPSCFRANTES, CCL5TIMP-1TTRTNFR2VCAM-1VEGFVDBPvWF
Genes (20): AFP, BDNF, C3, CRP, ENO2, GC, IL18, IL1RN, IL6, KITLG, MMP2, MMP3, MMP9, MPO, SERPINA1, SERPINE1, TIMP1, TNFRSF1B, TTR, VEGFA

Column: mmc2.xlsx-Sheet1-Unnamed_2
Caption: Multianalyte profile (MAP) immunoassay. The assay examined 85 total analytes, which are listed in **Table S1**  Table S1. Values of detected analytes in healthy macaques, related to Table 1UN; undetectable
Genes (39): AFP, B2M, BDNF, C3, CD40, CD40LG, CRP, CXCL5, ENO2, EPO, GC, ICAM1, IFNG, IL10, IL13, IL15, IL17A, IL18, IL1RN, IL2, IL3, IL4, IL5, IL6, IL7, KITLG, LTA, MMP2, MMP3, MMP9, MPO, SERPINA1, SERPINA7, SERPINE1, TIMP1, TNF, TNFRSF1B, TTR, VEGFA

Column: mmc4.xlsx-Sheet1-Unnamed_1
Caption: altered by deprenyl in caudate and frontal cortex of SIV-infected animals is found in **Table S3**  Table S3. Genes that are significantly altered by deprenyl in SIV-infected animals, related to Figure 5All genes in this table showed a significant change (>2-fold, corrected p-value <0.05) in response to deprenyl treatment in SIV-infected macaques
Genes (69): BST2, C4B, CCL16, CCL2, CCL26, CCL3, CCL5, CD274, CD34, CD3D, CD6, CD8B, CDH5, CDKN1A, CFB, CSF1, CSF3, CSF3R, CXCL10, CXCL11, CXCL2, CXCL3, CXCL9, DEFA1, FAS, FN1, GBP1, GZMA, GZMB, GZMH, GZMM, HAMP, HLA-DQB1, ICAM1, ICAM2, ICAM4, IDO1, IFI35, IFIH1, IFITM1, IFNB1, IL17A, IL17F, IL6, IRF1, IRF7, ISG20, ITGA4, ITGA5, ITGAX, KNG1, LGALS3, LILRA6, LILRB2, MS4A2, OAS2, OASL, PECAM1, PLAAT4, PRF1, PSMB10, PSMB8, PSMB9, STAT1, STING1, TAP1, TBXA2R, TIGIT, VCAM1

Column: mmc3.xlsx-Sheet1-Panel_Gene
Caption: changes in inflammatory gene expression by using the NanoString nCounter Non-human Primate Inflammation panel (**Table S2**)  Table S2. Nanostring genes with % identity to Macaca mulatta, related to Figure 5% identity to Macaca mulatta refers to the sequence homology between the human genes in the panel and the corresponding Macaca mulatta gene
Genes (756): ABCB1, ABCF1, ABL1, ADA, AGER, AHR, AICDA, AIRE, AKT3, ALAS1, ALOX12, ALOX15, ALOX5, ANP32B, APOE, APP, AREG, ARG1, ARG2, ARHGDIB, ATF2, ATG10, ATG12, ATG16L1, ATG5, ATG7, ATM, B2M, B3GAT1, BAD, BATF3, BAX, BCAP31, BCL10, BCL2, BCL2L1, BCL2L11, BCL3, BCL6, BID, BIRC2, BLK, BLNK, BORCS8, BST2, BTK, BTLA, C1QA, C1QB, C1QBP, C1R, C1S, C2, C3, C3AR1, C4A, C4B, C4BPA, C5, C6, C7, C8A, C8B, C8G, C9, CAMP, CARD9, CASP1, CASP10, CASP2, CASP3, CASP8, CCL1, CCL11, CCL13, CCL15, CCL16, CCL17, CCL18, CCL19, CCL2, CCL20, CCL21, CCL22, CCL23, CCL24, CCL26, CCL3, CCL4, CCL5, CCL7, CCL8, CCND3, CCR1, CCR10, CCR2, CCR3, CCR4, CCR5, CCR6, CCR7, CCR8, CCRL2, CD14, CD160, CD163, CD164, CD19, CD1A, CD1B, CD1C, CD1D, CD1E, CD2, CD207, CD209, CD22, CD24, CD244, CD247, CD27, CD274, CD276, CD28, CD34, CD36, CD38, CD3D, CD3E, CD3G, CD4, CD40, CD40LG, CD44, CD46, CD47, CD48, CD5, CD53, CD55, CD58, CD59, CD6, CD68, CD69, CD7, CD70, CD74, CD79A, CD79B, CD80, CD81, CD82, CD83, CD86, CD8A, CD8B, CD9, CD96, CD99, CDC42, CDH5, CDKN1A, CEACAM1, CEACAM3, CEACAM6, CEACAM8, CEBPB, CFB, CFD, CFH, CFI, CFL1, CFP, CHIT1, CHUK, CIITA, CISH, CLEC4A, CLEC4E, CLEC5A, CLEC6A, CLEC7A, CLU, CMA1, CMKLR1, CR1, CR2, CRADD, CREB1, CRP, CSF1, CSF1R, CSF2, CSF2RB, CSF3, CSF3R, CTLA4, CTNNB1, CTSC, CTSG, CTSS, CUL9, CX3CL1, CX3CR1, CXCL1, CXCL10, CXCL11, CXCL12, CXCL13, CXCL2, CXCL3, CXCL5, CXCL6, CXCL8, CXCL9, CXCR1, CXCR2, CXCR3, CXCR4, CXCR6, CYBB, CYSLTR1, CYSLTR2, DAXX, DDIT3, DDX50, DEFA1, DEFB1, DEFB103A, DOCK9, DPP4, DUSP4, EBI3, EDNRB, EGR1, EGR2, EIF2A, EIF2AK2, ELK1, ELP1, ENTPD1, EOMES, ERCC3, ETS1, EWSR1, F13A1, FADD, FAS, FASLG, FCAR, FCER1A, FCER1G, FCGR1A, FCGR2A, FCGR2B, FCGRT, FEZ1, FKBP5, FLT1, FLT3LG, FN1, FOS, FOXJ1, FOXP3, FPR2, FUT5, FXYD2, FYN, G6PD, GATA3, GBP1, GFI1, GNAQ, GNAS, GNB1, GNGT1, GNLY, GP1BB, GPI, GPR183, GRB2, GTF3C1, GUSB, GZMA, GZMB, GZMH, GZMK, GZMM, HAVCR2, HDAC3, HDAC4, HFE, HIF1A, HLA-A, HLA-B, HLA-C, HLA-DMA, HLA-DMB, HLA-DOB, HLA-DPA1, HLA-DPB1, HLA-DQA1, HLA-DQB1, HLA-DRA, HLA-DRB1, HMGB1, HMGB2, HMGN1, HPRT1, HRAS, HSD11B1, HSH2D, HSPB1, HSPB2, ICAM1, ICAM2, ICAM3, ICAM4, ICAM5, ICOS, ICOSLG, IDO1, IDO2, IFI16, IFI35, IFI44, IFIH1, IFIT1, IFIT2, IFIT3, IFITM1, IFNA2, IFNA4, IFNAR1, IFNAR2, IFNB1, IFNG, IFNGR1, IFNGR2, IFNL1, IFNL2, IFNL3, IGF2R, IKBKB, IKBKE, IKBKG, IKZF1, IKZF2, IKZF3, IL10, IL10RA, IL10RB, IL11, IL11RA, IL12A, IL12B, IL12RB1, IL12RB2, IL13, IL13RA1, IL15, IL16, IL17A, IL17B, IL17F, IL17RA, IL18, IL18R1, IL18RAP, IL19, IL1A, IL1B, IL1R1, IL1R2, IL1RAP, IL1RN, IL2, IL20, IL21, IL21R, IL22, IL22RA2, IL23A, IL23R, IL26, IL27, IL2RA, IL2RB, IL2RG, IL3, IL33, IL33R, IL36R, IL4, IL4R, IL5, IL5RA, IL6, IL6R, IL6ST, IL7, IL7R, IL9, ILF3, IRAK1, IRAK2, IRAK3, IRAK4, IRF1, IRF3, IRF4, IRF5, IRF7, IRF8, IRGC, ISG20, ITGA2B, ITGA4, ITGA5, ITGA6, ITGAE, ITGAL, ITGAM, ITGAX, ITGB1, ITGB2, ITLN1, JAK1, JAK2, JAK3, JUN, KCNJ2, KEAP1, KIR2DL4, KIR3DL1, KIR3DL2, KIR3DL3, KIR3DS1, KIT, KLRB1, KLRC1, KLRC2, KLRC3, KLRD1, KLRF1, KLRF2, KLRG1, KLRG2, KLRK1, KNG1, LAG3, LAIR1, LAIR2, LAMP3, LCK, LCP2, LEF1, LGALS3, LIF, LILRA1, LILRA2, LILRA3, LILRA4, LILRA5, LILRA6, LILRB1, LILRB3, LILRB4, LILRB5, LIMK1, LITAF, LTA, LTB, LTB4R, LTB4R2, LTBR, LTF, LTK, LY96, MAF, MAFF, MAFG, MAFK, MALT1, MAP2K1, MAP2K4, MAP2K6, MAP3K1, MAP3K5, MAP3K7, MAP3K9, MAP4K1, MAP4K2, MAP4K4, MAPK1, MAPK11, MAPK14, MAPK3, MAPK8, MAPKAPK2, MAPKAPK5, MARCO, MASP1, MASP2, MAVS, MAX, MBL2, MBP, MCL1, MEF2A, MEF2C, MEF2D, MIF, MKNK1, MME, MMP3, MMP9, MPPED1, MR1, MRC1, MS4A1, MS4A2, MSR1, MUC1, MX1, MX2, MYC, MYD88, MYL2, NCAM1, NCF4, NCR1, NEFL, NFATC1, NFATC2, NFATC3, NFATC4, NFE2L2, NFIL3, NFKB1, NFKB2, NFKBIA, NFKBIZ, NLRP3, NOD1, NOD2, NOS2, NOTCH1, NOTCH2, NOX1, NR3C1, NT5E, NUP107, OAS1, OAS2, OAS3, OASL, OAZ1, OXER1, PAX5, PDCD1, PDCD1LG2, PDCD2, PDGFA, PDGFB, PDGFRB, PECAM1, PIGR, PIK3C2G, PLA2G2A, PLA2G2E, PLA2G4A, PLA2G6, PLAAT4, PLAU, PLAUR, PLCB1, PML, POLR1G, POLR2A, POU2F2, PPARG, PPBP, PPIA, PPP1R12B, PRDM1, PRF1, PRG2, PRKCA, PRKCB, PRKCD, PSMB10, PSMB5, PSMB7, PSMB8, PSMB9, PSMC2, PSMD7, PTAFR, PTGDR2, PTGER1, PTGER2, PTGER3, PTGER4, PTGFR, PTGIR, PTGS1, PTGS2, PTK2, PTPN22, PTPN6, PTPRC, PYCARD, RAC1, RAF1, RAG1, RAG2, RAPGEF2, RELA, RELB, REPS1, RHOA, RIGI, RIPK1, RIPK2, RNASEL, ROCK2, RORC, RPS6KA5, RRAD, RTRAF, RUNX1, S100A8, S100A9, S1PR1, SDHA, SELE, SELL, SELPLG, SERPING1, SH2D1A, SHC1, SIGIRR, SIGLEC1, SIRPA, SKI, SLAMF1, SLAMF6, SLAMF7, SLC2A1, SMAD2, SMAD3, SMAD5, SMAD7, SMPD3, SOCS1, SOCS3, SPP1, SRC, STAT1, STAT2, STAT3, STAT4, STAT5A, STAT5B, STAT6, STING1, SYK, SYT17, TAGAP, TAL1, TAP1, TAP2, TAPBP, TARP, TBK1, TBP, TBX21, TBXA2R, TCF4, TCF7, TFRC, TGFB1, TGFB2, TGFB3, TGFBI, TGFBR1, TGFBR2, THBS1, THY1, TICAM1, TIGIT, TIRAP, TLR1, TLR2, TLR3, TLR4, TLR5, TLR6, TLR7, TLR8, TLR9, TNF, TNFAIP3, TNFAIP6, TNFRSF11A, TNFRSF13B, TNFRSF13C, TNFRSF14, TNFRSF17, TNFRSF18, TNFRSF1B, TNFRSF4, TNFRSF8, TNFRSF9, TNFSF10, TNFSF11, TNFSF12, TNFSF13, TNFSF13B, TNFSF14, TNFSF15, TNFSF18, TNFSF4, TNFSF8, TOLLIP, TP53, TPSAB1, TRADD, TRAF1, TRAF2, TRAF3, TRAF4, TRAF5, TRAF6, TREM2, TRIM39, TSLP, TUBB, TWIST2, TYK2, TYROBP, UBB, UBE2L3, USP9Y, VCAM1, VSIR, VTN, XBP1, XCL1, XCR1, ZAP70, ZBTB16, ZEB1, ZNF205

Column: mmc3.xlsx-Sheet1-Macaca_mulatta_gene
Genes (712): ABCB1, ABCF1, ABL1, ACKR2, ACKR4, ADA, ADGRE5, AGER, AHR, AICDA, AIRE, AKT3, ALAS1, ALOX12, ALOX15, ALOX5, ANP32B, APOE, APP, AREG, ARG1, ARG2, ARHGDIB, ATF2, ATG10, ATG12, ATG16L1, ATG5, ATG7, ATM, B2M, B3GAT1, BAD, BATF3, BAX, BCAP31, BCL10, BCL2, BCL2L1, BCL2L11, BCL3, BCL6, BID, BIRC2, BLK, BLNK, BORCS8, BST2, BTK, BTLA, C1QA, C1QB, C1QBP, C1R, C1S, C2, C3, C3AR1, C5, C5AR1, C6, C7, C8A, C8B, C8G, C9, CAMP, CARD9, CASP1, CASP10, CASP2, CASP3, CASP8, CCL1, CCL11, CCL13, CCL16, CCL17, CCL18, CCL19, CCL2, CCL20, CCL21, CCL22, CCL23, CCL24, CCL26, CCL3, CCL5, CCL7, CCL8, CCND3, CCR1, CCR10, CCR2, CCR3, CCR4, CCR5, CCR6, CCR7, CCR8, CCRL2, CD14, CD160, CD163, CD164, CD19, CD1A, CD1B, CD1C, CD1D, CD1E, CD2, CD207, CD209, CD22, CD24, CD244, CD247, CD27, CD274, CD276, CD28, CD34, CD36, CD38, CD3D, CD3E, CD3G, CD4, CD40, CD40LG, CD44, CD46, CD47, CD48, CD5, CD53, CD55, CD58, CD59, CD6, CD68, CD69, CD7, CD70, CD74, CD79A, CD79B, CD80, CD81, CD82, CD83, CD86, CD8A, CD8B, CD9, CD96, CD99, CDC42, CDH5, CDKN1A, CEACAM1, CEACAM3, CEACAM6, CEBPB, CFB, CFD, CFH, CFI, CFL1, CFP, CHIT1, CHUK, CISH, CLEC4A, CLEC4E, CLEC5A, CLEC6A, CLEC7A, CLU, CMA1, CMKLR1, CR2, CRADD, CREB1, CRP, CSF1, CSF1R, CSF2, CSF2RB, CSF3, CSF3R, CTLA4, CTNNB1, CTSC, CTSG, CTSS, CUL9, CX3CL1, CX3CR1, CXCL1, CXCL10, CXCL11, CXCL12, CXCL13, CXCL3, CXCL6, CXCL8, CXCL9, CXCR1, CXCR2, CXCR3, CXCR4, CXCR6, CYBB, CYSLTR1, CYSLTR2, DAXX, DDIT3, DDX50, DEFB1, DOCK9, DPP4, DUSP4, EBI3, EDNRB, EGR1, EGR2, EIF2A, EIF2AK2, ELK1, ELP1, ENTPD1, EOMES, ERCC3, ETS1, EWSR1, F13A1, FADD, FAS, FASLG, FCAR, FCER1A, FCER1G, FCGR1A, FCGR2A, FCGR2B, FCGRT, FEZ1, FKBP5, FLT1, FLT3LG, FN1, FOS, FOXJ1, FOXP3, FPR2, FUT5, FYN, G6PD, GATA3, GFI1, GNAQ, GNB1, GNGT1, GNLY, GP1BB, GPR183, GRB2, GTF3C1, GZMA, GZMB, GZMH, GZMK, GZMM, HAVCR2, HDAC3, HFE, HIF1A, HLA-DQA1, HMGB1, HMGB2, HMGN1, HPRT1, HRAS, HSD11B1, HSH2D, HSPB1, HSPB2, ICAM1, ICAM2, ICAM3, ICAM4, ICAM5, ICOS, ICOSLG, IDO1, IDO2, IFI16, IFI35, IFI44, IFIH1, IFIT1, IFIT2, IFIT3, IFITM1, IFNA2, IFNAR1, IFNAR2, IFNB1, IFNG, IFNGR1, IFNGR2, IFNL1, IGF2R, IKBKB, IKBKE, IKBKG, IKZF1, IKZF2, IKZF3, IL10, IL10RA, IL10RB, IL11, IL11RA, IL12A, IL12B, IL12RB1, IL12RB2, IL13, IL13RA1, IL15, IL16, IL17A, IL17B, IL17F, IL17RA, IL18, IL18R1, IL18RAP, IL19, IL1A, IL1B, IL1R1, IL1R2, IL1RAP, IL1RN, IL2, IL20, IL21, IL21R, IL22, IL22RA2, IL23A, IL23R, IL26, IL27, IL2RA, IL2RB, IL2RG, IL3, IL33, IL33R, IL36R, IL4, IL4R, IL5, IL5RA, IL6, IL6R, IL6ST, IL7, IL7R, IL9, ILF3, IRAK1, IRAK2, IRAK3, IRAK4, IRF1, IRF3, IRF4, IRF5, IRF7, IRF8, IRGC, ISG20, ITGA2B, ITGA4, ITGA5, ITGA6, ITGAE, ITGAL, ITGAM, ITGAX, ITGB1, ITGB2, ITLN1, JAK1, JAK2, JAK3, JUN, KCNJ2, KEAP1, KIR2DL4, KIR3DL1, KIR3DL2, KIT, KLRB1, KLRC1, KLRC2, KLRC3, KLRD1, KLRF1, KLRF2, KLRG1, KLRG2, KLRK1, KNG1, LAG3, LAIR1, LAIR2, LAMP3, LCK, LCP2, LEF1, LGALS3, LIF, LILRA1, LILRA2, LILRA3, LILRA5, LILRA6, LILRB1, LILRB4, LIMK1, LITAF, LTA, LTB, LTB4R, LTB4R2, LTBR, LTF, LTK, LY96, MAF, MAFF, MAFG, MAFK, MALT1, MAP2K1, MAP2K4, MAP2K6, MAP3K1, MAP3K5, MAP3K7, MAP3K9, MAP4K1, MAP4K2, MAP4K4, MAPK1, MAPK11, MAPK14, MAPK3, MAPK8, MAPKAPK2, MAPKAPK5, MARCO, MASP1, MAVS, MAX, MBL2, MBP, MCL1, MEF2A, MEF2C, MEF2D, MIF, MKNK1, MME, MMP3, MMP9, MRC1, MS4A1, MS4A2, MSR1, MUC1, MX1, MX2, MYC, MYD88, MYL2, NCAM1, NCF4, NCR1, NEFL, NFATC1, NFATC2, NFATC3, NFATC4, NFE2L2, NFIL3, NFKB1, NFKB2, NFKBIA, NFKBIZ, NLRP3, NOD1, NOD2, NOS2, NOTCH1, NOTCH2, NOX1, NR3C1, NT5E, NUP107, OAS1, OAS2, OAS3, OASL, OAZ1, OXER1, PAX5, PDCD1, PDCD1LG2, PDCD2, PDGFA, PDGFB, PDGFRB, PECAM1, PIGR, PIK3C2G, PLA2G2A, PLA2G2E, PLA2G4A, PLA2G6, PLAAT4, PLAU, PLAUR, PLCB1, PML, POLR1G, POLR2A, POU2F2, PPARG, PPBP, PPIA, PPP1R12B, PRDM1, PRF1, PRG2, PRKCA, PRKCB, PRKCD, PSMB10, PSMB5, PSMB7, PSMB8, PSMB9, PSMC2, PSMD7, PTAFR, PTGDR2, PTGER1, PTGER2, PTGER3, PTGER4, PTGFR, PTGIR, PTGS1, PTGS2, PTK2, PTPN22, PTPN6, PTPRC, PYCARD, RAC1, RAF1, RAG1, RAG2, RAPGEF2, RELA, RELB, REPS1, RHOA, RIGI, RIPK1, RIPK2, RNASEL, ROCK2, RORC, RPS6KA5, RRAD, RUNX1, S100A8, S100A9, S1PR1, SDHA, SELE, SELL, SELPLG, SERPING1, SH2D1A, SHC1, SIGIRR, SIGLEC1, SIRPA, SKI, SLAMF1, SLAMF6, SLAMF7, SLC2A1, SMAD2, SMAD3, SMAD5, SMAD7, SMPD3, SOCS1, SOCS3, SPP1, SRC, STAT1, STAT2, STAT3, STAT4, STAT5A, STAT6, STING1, SYK, SYT17, TAGAP, TAL1, TAP1, TAP2, TAPBP, TBK1, TBP, TBX21, TBXA2R, TCF4, TCF7, TFRC, TGFB2, TGFB3, TGFBI, TGFBR1, TGFBR2, THBS1, THY1, TICAM1, TIGIT, TIRAP, TLR1, TLR2, TLR3, TLR4, TLR5, TLR6, TLR7, TLR8, TLR9, TNF, TNFAIP3, TNFAIP6, TNFRSF11A, TNFRSF13B, TNFRSF13C, TNFRSF14, TNFRSF17, TNFRSF18, TNFRSF1B, TNFRSF4, TNFRSF8, TNFRSF9, TNFSF10, TNFSF11, TNFSF12, TNFSF13, TNFSF13B, TNFSF14, TNFSF15, TNFSF18, TNFSF4, TNFSF8, TOLLIP, TP53, TRADD, TRAF1, TRAF2, TRAF3, TRAF4, TRAF5, TRAF6, TREM2, TSLP, TUBB, TWIST2, TYK2, TYROBP, UBB, UBE2L3, USP9X, VCAM1, VTN, XBP1, XCL1, XCR1, ZBTB16, ZEB1, ZNF205
